Paper: PMC11256457
Gene lists read by software from the paper's tables and supplementary files (Rummagene). Names were converted to human gene symbols, whatever the organism studied; row order is not kept.

Column: 12920_2024_1924_MOESM1_ESM.docx-1-Target_Gene
Genes (12): HBB NOS1 KLF10 CYP2C9 BCL11A HBG2 ARG2 HBG1 CYP2E1 MYB SAR1A HAO2

Column: 12920_2024_1924_MOESM2_ESM.csv--Unnamed_2
Genes (13): CYP2C9 BCL11A HBB KLF10 HBG1 WAC HAO2 HBG2 MYB NOS1 CYP2E1 ARG2 SAR1A
